Source: Rummagene, which extracts columns of genes from supplementary tables. Genes are given as human symbols even where the study used another organism, and not in the table's order.

Genes (5): CD34, ERG, FLI1, PECAM1, TG
Column: CRIPA2020-9068506.nxml--Immunostain
Caption: for endothelial and epithelial markers were administered in all cases except for one [26] (**Table 2**)  Immunohistochemical featuresCD31CD34Factor VIIIFLI-1ERGCKEMACAM5.2TG

Paper: PMC7150700
